Paper: PMC3994469
Source: Rummagene, which extracts columns of genes from supplementary tables. Genes are given as human symbols even where the study used another organism, and not in the table's order.

Column: v1.xml-Table_1-Unnamed_0
Genes (5): BLK REL TNFAIP3 TNFSF4 TRAF1
